Paper: PMC10861553 (part 1 of 2)
Gene lists read by software from the paper's tables and supplementary files (Rummagene). Names were converted to human gene symbols, whatever the organism studied; row order is not kept.

Column: 42003_2024_5840_MOESM9_ESM.xlsx-C1-Symbol
Genes (204): ABHD17C, ACTMAP, ADRB2, ANP32B, ARHGAP21, ARK2C, ARL4C, ARL5B, ASAP1, ATP5F1D, BCAT2, BCL2A1, BNIP3, BZW2, C1R, CA9, CAV1, CAVIN1, CBLN3, CD44, CD47, CDA, CDCA7, CDH3, CDK18, CEL, CELF2, CIB2, CKAP4, CLIC3, COX6B1, COX7A1, COX8A, CX3CL1, CXCL2, CXCL6, CYP27B1, DHRS1, DHRS13, DIS3, DPYSL2, DRAP1, ECH1, ECHDC3, EDN1, EFS, EGFR, EGR1, EIF2A, ELL, EMP1, EMP3, EPHX3, EREG, F2R, FBP1, FBXL2, FGF11, FHL3, FKBP10, FOSB, FOXE1, FRMD4B, FRMD6, GALNT14, GATA6, GLI3, GLIS2, GPX7, GRAMD1A, GSTT1, GYS1, HAPLN3, HOXB13, HSD17B14, HSPG2, IFITM2, IFITM3, IL1B, INHBA, INPP5D, ITGA5, JUNB, KIAA1191, KLF11, KLF12, KLHDC7B, LAMA5, LAYN, LEP, LGALS1, LOXL1, LPAR3, LTBP2, LYPD5, MAP4, MEST, MFAP2, MFAP5, MIMS1, MMP2, MPI, MT1A, MT1F, MT1X, MTNR1A, MTSS1, MXRA5, NAGS, NALF2, NDFIP2, NEDD9, NFIB, NKRF, NOTCH1, NXPH4, NYNRIN, OPTN, OSMR, P4HA2, PAFAH1B3, PAG1, PDE7A, PDK3, PDLIM4, PDPN, PDZK1IP1, PFKP, PGF, PGLYRP4, PIM1, PLAU, PLCD1, PLOD1, PLOD2, PLXNA3, POFUT4, PPARD, PPP1R35, PRAG1, PRDM1, PRELID1, PRTFDC1, PSTPIP2, PTAFR, PTGS1, PTGS2, PXDN, PYCARD, RASGEF1A, RBMS2, RGS10, RGS2, RGS20, RHBDF2, RIN1, RPL28, RUNX3, SACK1B, SEC23A, SEMA6A, SERPINF1, SH3RF2, SLC16A3, SLC25A3, SLC38A5, SNCG, SNRPA, SNRPB, SOX7, SPINT1, SPRR2D, SRPX, STARD5, TBC1D25, TBX1, TCF7L2, TENM2, TGFBI, TGFBR3L, THOC6, TMEM161A, TMEM255A, TMEM45A, TMEM92, TNS2, TPBG, TRAF3IP2, TRIM47, TSLIG3C, TTC7B, TTYH3, UBTD2, USP28, WEE1, WFDC5, YBX2, ZC3HAV1L, ZCCHC2, ZFP36, ZFP36L2, ZMYND8, ZNF385A, ZP3

Column: 42003_2024_5840_MOESM9_ESM.xlsx-C2_detox-Gene_Symbol
Genes (298): ABCA5, ABHD2, ABLIM1, ACER2, ADGRE5, ADGRF1, ALOX15, AMDHD2, AMOT, ANKRD44, ARHGAP42, ARL14, ARSG, ATF7IP2, ATP2A3, ATP6V0A4, ATP9A, AXIN2, AZGP1, B3GNT7, B9D2, BBS12, BCL2, BCO2, BMERB1, BMP4, BMP7, BST1, C10orf143, C11orf71, C2CD2L, CAPN5, CAPN8, CAT, CBX6, CCDC28A, CCDC66, CCDC89, CDC20B, CDH26, CEMIP2, CEP41, CEP83, CEP97, CERS4, CFAP144, CFAP298, CHST4, CHST9, CIB1, CIITA, CIMIP1, CLIC5, CLTRN, CNNM2, CORO2B, CPLANE2, CPNE2, CRACDL, CRY2, CXXC5, CYB5D1, CYP26A1, CYP2A13, CYP2B6, CYP4F12, DAGLA, DDAH1, DEPTOR, DIP2C, DNAJA4, DNAJC16, DNAL1, DOCK8, DRC8, DTX4, DYNC2LI1, EGFL6, ELAPOR1, ELF1, ENPP4, ENPP5, EPC2, ERBB3, ERBB4, EXPH5, EZH1, F8, FAM13B, FAM161B, FAM221A, FANCF, FMO4, FMR1, FOXD2, FOXI1, FOXJ1, FRK, FYB2, GALNT12, GATM, GBP3, GGT7, GJB1, GLIPR2, GMDS, GNG4, GOLM2, GPRC5B, GRIK2, GSDMB, GYS2, HECW2, HEPACAM2, HEY2, HLA-DQB1, HMGN2, HMGN3, HOXA1, HSD17B11, HSD17B13, IFIT3, IFT54, IFT70A, IFT81, IGSF11, IL37, ILDR1, INA, ING3, INPP4B, INSR, IQGAP2, ITGB3, KANK4, KATNB1, KBTBD4, KCNQ1, KIF3B, KIT, KLHL24, KLHL3, KLLN, LAP3, LCA5, LIPT2, LRIG1, LRRN1, LXN, LYRM1, LYZ, MAP9, MAPK10, MAPRE3, MARCHF3, MBOAT1, MFAP3L, MMP24, MOGAT2, MPPED2, MRAP2, MRNIP, MUC20, MUC5B, MX1, MYLIP, NAAA, NAALADL2, NAT1, NBEA, NCBP2L, NCOA1, NDUFB5, NEK8, NFATC2, NMI, NR2F1, NRG4, NRXN3, NUDC, ODF2, OLFM2, PAIP2B, PALM, PBLD, PCDH19, PCDHB10, PCDHB12, PCDHB2, PCDHB3, PCDHB5, PDE7B, PDGFD, PGM2L1, PHTF1, PIGR, PIK3IP1, PKN1, PLA2G10, PLAAT4, PLBD1, PLEKHA6, PLEKHG7, POLI, POR, PPM1H, PPM1K, PPOX, PPP1R9A, PROS1, PRR15, PTGFR, PTPRS, RAB40B, RALGAPA2, RALGPS1, REEP6, RGL1, RIC3, RIIAD1, RIMS1, RIPK4, RND2, ROPN1L, ROS1, RRAGD, RSRP1, RUVBL1, SANBR, SARAF, SARM1, SCCPDH, SCGB3A1, SENP8, SESN3, SFMBT1, SH3GLB2, SIRT5, SKAP2, SLAMF7, SLC12A7, SLC13A2, SLC15A2, SLC35A5, SLC40A1, SLC66A3, SMPD3, SNTA1, SOBP, SPATA33, SPIRE2, SPRYD3, ST8SIA4, STAP1, STOX2, SUSD4, SYTL2, TCN1, TCN2, TCTA, TGFB3, THNSL1, TJP3, TLL1, TLR1, TM9SF1, TMEM17, TMEM254, TMEM37, TPPP3, TRMO, TRMT1L, TSPAN1, TSPAN6, TSPYL4, TTC16, TUBA4B, TUBB4B, TXNIP, UBL3, UFC1, UNC93B1, USP27X, VEPH1, VIPR1, VTCN1, WBP1L, WDR5B, WNK2, WWC1, YPEL2, ZBED8, ZBTB7C, ZNF3, ZNF432, ZNF440, ZNF596, ZNF813

Column: 42003_2024_5840_MOESM9_ESM.xlsx-C3_Motility-Gene_Symbol
Genes (191): ABCA13, ABCA3, ABI3BP, ADA2, AGBL5, ALDH3B1, ALMS1, ANKFN1, ANKRD36C, ANKRD37, ANKUB1, ANOS1, APOBEC3G, APOD, ARHGAP42, ARHGEF26, ARID1B, ASCL1, ATF7IP2, AZIN1, B2M, BBS1, BBS9, BFSP1, BICC1, BMP3, BTG4, C10orf95, C16orf89, C5orf15, C9orf72, CACHD1, CALCRL, CCDC78, CD164L2, CD74, CDH2, CDKN2A, CFAP251, CH25H, CHRNA7, CIMAP1B, CLDN23, CLDN9, CLMN, CMPK2, CNN1, COMP, CREBRF, CTF1, CYB561A3, CYB5D2, CYGB, CYP27A1, DCAKD, DHX40, DIXDC1, DMBT1, DMD, DNAH11, DPYSL3, DTNA, DUSP14, DYRK1B, EEPD1, EPGN, ERICH5, ESRRG, FAM151B, FAM171B, FBLN2, FBXO32, FN1, FOLR1, FRY, GALC, GATA3, GBP4, GOLPH3L, GPC4, GRIN3B, GRP, GXYLT2, HEG1, HOXA4, HOXA5, IFI6, IFITM10, IGFBP2, IGFBP5, IGFBP7, IPMK, IRF1, ITM2C, KDR, KIAA0319, KL, LAMP3, LBH, LDLRAD4, LHX6, LOC105371932, LOXL4, LRRC27, LYPD1, MAP1B, MAP7D2, MBNL2, MCMDC2, MMP12, MMP7, MPV17L, MYH14, MYLK, NANOS1, NATD1, NID1, NTN1, NUAK1, ODAPH, OLFM4, OLR1, PAMR1, PARD6B, PCSK1N, PEAK1, PHLPP1, PLD6, PMS2, PNRC1, PODXL, POU2AF3, PRR5L, RAB6B, RABGAP1L, RARB, RASGEF1B, RETREG1, RGS7BP, RHPN2, ROR1, RUVBL2, SCGB1A1, SEMA6D, SFRP2, SFXN3, SHANK2, SHROOM3, SIX4, SLC2A12, SLFN13, SMIM19, SMYD2, SORCS2, SORL1, SPATA13, SRGAP3, SSBP4, STING1, STOX2, SYNE2, SYNPO2, TAGLN, TBC1D8, TCP11L2, TCTN2, TF, TFF3, TGFBR3, TGM2, TLR5, TMCO5A, TMEM123, TNFSF15, TNNT3, TNRC6C, TP53INP1, TP73, TRANK1, TRIM2, TTC12, TTYH2, UBN2, VGLL3, VSTM5, WIPF3, ZBTB26, ZC3H6, ZDHHC1, ZNF214, ZNF610

Column: 42003_2024_5840_MOESM9_ESM.xlsx-C4_metabolic-Gene_Symbol
Genes (178): ABHD4, ACBD5, ACE2, ACP1, ADAMTSL3, ADH1C, AKIP1, ALDH1A1, AMIGO1, ANTXR1, ANXA10, AQP5, ARRDC4, ATP10B, BBOX1, BDKRB1, BIK, BPIFA1, BPIFA2, C9orf152, CAMK2G, CAPN13, CATSPERB, CBY1, CCNO, CDC37L1, CFAP36, CFDP1, CHKA, CHMP2A, CHP2, CILK1, CREB3L1, CREM, CXCL14, CYP2B6, CYP2C18, CYP2F1, CYP4F3, CYP4X1, CYP4Z1, DHRS9, DLD, DNAJC3, DNTTIP1, DTWD2, EPCAM, EPHA4, ERLIN2, ERN2, FAABTP, FAM20A, FAM3D, FCF1, FCMR, FER1L6, FNDC10, FRRS1, FUBP3, GALE, GALM, GET3, GLYATL2, GMEB1, GOLM1, GSTA1, GSTA2, GUCY1A1, GUCY1B1, HAGH, HDHD2, HENMT1, HERC6, HES6, HPGD, IL33R, ILKAP, IMPA1, INSIG1, IQCC, KMO, LIPG, MANEAL, MCIDAS, MCOLN1, MECOM, MED29, METTL25, MRPL33, MRPL44, MRPS22, MRPS7, MSMB, MVK, MYEF2, NBN, NCMAP, NCOA5, NPL, NUDT16, PARK7, PCDHB13, PCDHB14, PCDHB15, PCYT2, PIGG, PIK3R3, PLCB4, PLEKHS1, PNMA1, PPP1R16B, PPP1R37, PPP6R1, PRPF19, PRRT3, PSCA, PTPN6, RAB15, RAB19, RAB26, RAB37, RARRES1, RBM8A, RNASE1, RNF125, RNF14, SAMD12, SAXO6, SDF2, SEC11C, SELENBP1, SEPSECS, SERPINB11, SETD6, SH2D1B, SIRT7, SLC10A5, SLC1A1, SLC25A28, SLC25A4, SLC27A2, SLC39A11, SLC45A4, SLC4A11, SMIM31, SMPD2, SOX2, SP100, STOML2, STRBP, SURF1, SYBU, SYTL5, TAF7, TAF9B, TBC1D30, TENT5C, THUMPD1, TMBIM4, TMEM125, TOR3A, TOX3, TRAK2, TRIM56, TSLP, UBAC1, UBB, UNC13B, UPF1, VAMP8, VAV1, WDCP, ZKSCAN4, ZNF397, ZNF454, ZNF554, ZNF648, ZNF691

Column: 42003_2024_5840_MOESM9_ESM.xlsx-C5_cilium-Gene_Symbol
Genes (534): ABCA1, ABHD11, ABHD12B, ABO, ACACB, ACKR4, ACSS1, ADGB, ADGRG6, AFDN, AGBL2, AGBL4, AGR3, AK7, AK8, AK9, AKAP14, AKAP6, AKNA, ALOX5, ANKDD1B, ANKMY1, ANKRD42, ANKRD45, ANKRD66, APCDD1, APOBEC4, ARHGAP18, ARHGEF6, ARMC3, ARMC9, ARMH1, B9D1, BAIAP3, BBOF1, BBS5, BCAS3, BRD3OS, BTC, C11orf16, C11orf97, C14orf132, C16orf46, C1orf141, C1orf87, C20orf96, C22orf15, C22orf23, C2CD3, C2orf81, C5AR1, C6, C6orf118, C7orf57, C8orf34, CABCOCO1, CACNG4, CACNG6, CALML4, CAMK1D, CAPN9, CAPS, CAPS2, CAPSL, CC2D2A, CCDC121, CCDC13, CCDC146, CCDC148, CCDC157, CCDC160, CCDC17, CCDC170, CCDC190, CCDC191, CCDC30, CCDC33, CCDC40, CCDC60, CCDC81, CCP110, CD38, CD4, CDC14A, CDHR3, CDHR4, CDK20, CDKL1, CDKL2, CDS1, CEP126, CEP162, CEP19, CERKL, CES4A, CETN2, CFAP100, CFAP107, CFAP119, CFAP126, CFAP141, CFAP157, CFAP161, CFAP184, CFAP206, CFAP221, CFAP263, CFAP276, CFAP300, CFAP418, CFAP43, CFAP44, CFAP45, CFAP46, CFAP47, CFAP52, CFAP53, CFAP54, CFAP57, CFAP58, CFAP65, CFAP69, CFAP70, CFAP73, CFAP74, CFAP77, CFAP90, CFAP91, CFAP95, CFAP96, CFI, CHST6, CIBAR2, CIMAP3, CIMIP2B, CIMIP5, CIMIP6, CIRBP, CLBA1, CLDN16, CLDN3, CLXN, CNGA4, CNTRL, COL21A1, COQ4, COX6B2, CRISPLD1, CSPP1, CST6, CTSO, CTSS, CTXN1, CWH43, CXCL13, CYP2U1, DAPK1, DAW1, DCDC1, DCDC2, DCDC2B, DDO, DEGS2, DENND2B, DENND6B, DEUP1, DIO1, DLEC1, DNAAF1, DNAAF11, DNAAF3, DNAAF6, DNAAF8, DNAH1, DNAH10, DNAH12, DNAH2, DNAH3, DNAH5, DNAH6, DNAH7, DNAH9, DNAI1, DNAI2, DNAI3, DNAI4, DNAI7, DNAJB13, DNALI1, DNER, DNPH1, DOC2A, DRC1, DRC11, DRC2, DRC3, DRC4, DRC5, DRC7, DRC9, DTHD1, DUSP18, DUSP19, DYDC2, DYNC2H1, DYNC2I2, DYNLRB2, DYNLT4, DYNLT5, DZANK1, DZIP3, ECT2L, EDIL3, EEIG1, EFCAB10, EFCAB12, EFCAB6, EFCAB7, EFHB, EFHC2, EML1, EML6, ENKD1, ENKUR, ENO4, ERICH2, ERICH3, ERLN, FAM216B, FAM227A, FAM227B, FAM229B, FAM43A, FAM81A, FAM81B, FANK1, FBXL13, FBXO15, FBXO36, FBXW9, FGGY, FHAD1, FILIP1, FLACC1, FNDC11, FSIP1, FUZ, GAS2L2, GAS7, GCC2, GCNT1, GJA3, GLB1L, GLB1L2, GNA14, GON7, GPR162, GRAMD1C, HACD4, HHLA2, HNF4G, HOATZ, HS3ST6, HSPA12A, HSPBP1, HYDIN, ICA1L, IDH2, IDNK, IFT122, IFT172, IFT22, IFT27, IFT38, IFT43, IFT46, IFT52, IFT56, IFT57, IFT74, IFT88, IFTAP, IL5RA, IL7, IQCB1, IQCH, IQCK, IQUB, JHY, KANSL1L, KATNAL2, KATNIP, KCNH3, KDM1B, KIAA0825, KIAA2012, KIF19, KIF24, KIF27, KIF9, KLHDC9, KLHL32, KLHL6, KNDC1, KPNA5, LCA5L, LDLRAD1, LEKR1, LIAT1, LMLN, LMNTD1, LRGUK, LRP2BP, LRRC10B, LRRC23, LRRC34, LRRC36, LRRC43, LRRC46, LRRC49, LRRC56, LRRC71, LRRC73, LRRC74B, LRRIQ1, LRTOMT, LRWD1, LZTFL1, MAK, MAP1A, MAP3K19, MAP6, MAPK15, MAPK8IP1, MARCHF10, MDH1B, MIPEP, MKS1, MKX, MLF1, MNS1, MOK, MORN1, MORN2, MORN3, MORN5, MROH9, MS4A8, MUC13, MUC15, MUC16, MYB, MYO5B, NEK10, NEK11, NEK5, NME5, NME7, NME9, NMNAT2, NPHP1, NPTXR, NSUN7, NUP62CL, NWD1, ODAD1, ODAD3, ODAD4, ORAI2, OSCP1, OXTR, P4HTM, PACRG, PCDH7, PCDHB16, PCM1, PCYT1B, PIBF1, PIERCE1, PIH1D2, PIP, PKIB, PKIG, PLAAT2, PLCE1, PLCH1, PLEKHB1, PLEKHG7, PLPPR3, PPIL6, PPP1R36, PPP2R2C, PROM1, PRR29, PSENEN, PSIP1, PTGER2, PZP, RAB36, RABL2A, RABL2B, RBM38, RFX2, RFX3, RIBC1, RIBC2, RNF32, ROPN1L, RORC, RP1, RPGR, RPGRIP1L, RRAD, RSPH1, RSPH14, RSPH3, RSPH4A, RSPH9, RTP4, SAMD15, SAMHD1, SAXO2, SAXO4, SCGB2A1, SEMA5A, SERPINB10, SIAH3, SLC22A4, SLC23A1, SLC51B, SLC60A1, SLC7A2, SMAP2, SMIM14, SMIM5, SMKR1, SNTN, SPA17, SPACA9, SPAG1, SPAG16, SPAG17, SPAG8, SPATA13, SPATA17, SPATA18, SPATA4, SPATA6, SPATA7, SPATS1, SPEF1, SPEF2, SPMIP6, SRD5A2, STK33, STK36, STMND1, STOML3, STOX1, STPG1, SVOPL, SYNE1, SYT5, SYTL3, TCTN1, TEKT1, TEKT2, TEKT3, TEKT4, TEX26, TEX9, TGM3, TGM5, TIGD4, TIMP4, TMC5, TMEM107, TMEM116, TMEM190, TMEM231, TMEM270, TMEM67, TMEM94, TMPRSS3, TNFRSF19, TOGARAM1, TOGARAM2, TSGA10, TSNAXIP1, TSPAN19, TSPOAP1, TTC21A, TTC21B, TTC23L, TTC29, TTC5, TTLL1, TTLL10, TTLL7, TTLL9, TUB, TUBA1A, TXLNB, TXNDC15, UBXN10, UBXN11, UCP2, ULK4, USP11, USP2, VRK3, VSTM2L, VWA3B, WDPCP, WDR17, WDR19, WDR31, WDR35, WDR38, WDR49, WDR54, WDR93, WHRN, XRRA1, ZBBX, ZC2HC1A, ZC2HC1C, ZC3H12B, ZMYND10, ZMYND12, ZNF396, ZNF429, ZNF599, ZNF888

Column: 42003_2024_5840_MOESM9_ESM.xlsx-Putative_cilial_genes_from_C5-Gene_Symbol
Genes (161): ANKDD1B, ANKMY1, ANKRD42, ANKRD45, ANKRD54, ANKRD66, C6, CCDC121, CCDC13, CCDC146, CCDC148, CCDC157, CCDC160, CCDC17, CCDC170, CCDC190, CCDC191, CCDC30, CCDC33, CCDC39, CCDC40, CCDC60, CCDC81, CD38, CFAP100, CFAP119, CFAP126, CFAP157, CFAP161, CFAP206, CFAP221, CFAP263, CFAP43, CFAP44, CFAP45, CFAP46, CFAP47, CFAP52, CFAP53, CFAP54, CFAP57, CFAP58, CFAP61, CFAP65, CFAP69, CFAP70, CFAP73, CFAP74, CFAP77, DEUP1, DNAAF1, DNAAF11, DNAAF19, DNAAF3, DNAH1, DNAH10, DNAH12, DNAH2, DNAH3, DNAH5, DNAH6, DNAH7, DNAH9, DNAI1, DNAI2, DNAI3, DNAI4, DNAJB13, DNALI1, DRC11, DRC2, DRC9, DYNC2H1, DYNC2I2, DYNLRB2, IFT122, IFT140, IFT172, IFT22, IFT27, IFT43, IFT46, IFT52, IFT56, IFT57, IFT74, IFT88, IQCB1, IQCH, IQCK, IQUB, LRRC10B, LRRC18, LRRC23, LRRC34, LRRC36, LRRC43, LRRC46, LRRC49, LRRC56, LRRC71, LRRC73, LRRC74B, LRRIQ1, MLF1, MORN1, MORN2, MORN3, MORN5, MUC13, MUC15, MUC16, NEK10, NEK11, NEK5, NME5, NME7, NME9, ODAD1, ODAD3, ODAD4, RSPH1, RSPH14, RSPH3, RSPH4A, RSPH9, SPAG1, SPAG16, SPAG17, SPAG8, SPATA13, SPATA17, SPATA18, SPATA4, SPATA6, SPATA7, SPATS1, SPEF1, SPEF2, TEKT1, TEKT2, TEKT3, TEKT4, TTC21A, TTC21B, TTC23L, TTC29, TTC5, TTLL1, TTLL10, TTLL5, TTLL7, TTLL9, WDR17, WDR19, WDR31, WDR35, WDR38, WDR49, WDR54, WDR93

Column: 42003_2024_5840_MOESM9_ESM.xlsx-C6-Symbol
Genes (194): ABCC1, ACAT2, ACSL3, ADORA2B, AKR1B10, ALG3, APEX2, ATG4B, ATP1B3, ATXN7L3, AXIN1, BCAP29, BICD2, BYSL, CAPNS2, CCNA1, CCND1, CCNE1, CCNJ, CD58, CEP85, CLCA4, CLCF1, CMC2, COA7, CORO2A, CS, CSE1L, CTPS1, CYP51A1, DDX10, DDX21, DDX39A, DESI1, DGKA, DHCR7, DHX15, DHX33, DPP9, DQX1, DTD1, DUS2, EDA2R, EIF5B, ELOVL6, ESRP2, ETHE1, ETV4, EXOC2, EXOSC8, FANCI, FBXO45, FDPS, FGFR3, FOXM1, FUT2, GAL3ST2, GCNT3, GLTP, GNPNAT1, GPT2, GSDMC, HAUS7, HEATR3, HEXIM1, HIF1A, HIGD1A, HMBS, HMGCR, HMGCS1, HSPA4L, HSPA9, JADE2, KCNK5, KCNN4, KCTD5, KCTD9, KLC1, KPNA2, KRI1, LAD1, LARS2, LDLR, LMNB2, LRRC8A, LRRC8E, MAP2K1, MAP7D1, MARK1, MARS2, MCTS2, MCUR1, MELK, MIER2, MMP1, MPRIP, MRGBP, MTERF3, MTRF1L, MVD, MXD1, MZT1, NCBP1, NIBAN2, NOL9, NOP16, NSD2, NSDHL, OXSR1, P3H2, PACSIN3, PADI1, PAK1IP1, PARD6G, PAXIP1, PDE12, PER2, PHLDA2, PIM3, PITPNC1, PLAA, PLCB3, PLEK2, POLR1G, POLR3G, PPP4R1, PRR11, PRXL2A, PSMD14, PTK6, PTPN9, PTPRE, PTRH2, RAB38, RANGAP1, RAPH1, RDH11, RPUSD3, RRP1B, S100A12, S100A14, S100A16, S100A8, S100A9, SEH1L, SELENOO, SERPINB1, SERPINB5, SLC16A14, SLC20A1, SLC31A1, SLC4A2, SLC5A5, SLC6A14, SMC1A, SMOX, SNN, SPHK1, SPRYD7, SPTSSA, SQLE, SQOR, SRP72, SRXN1, STARD4, STRIP2, SUV39H2, TBXAS1, TGM1, THOP1, TIMM22, TMEM201, TMEM63B, TNFRSF10A, TOMM40, TOMM40L, TOR1A, TRIM61, TRIM7, TSLIG3A, TSR1, TTC13, TUBG1, UBE2T, USP14, UTP3, UTP4, VASP, WASHC4, WDR53, ZBTB7B, ZDHHC6, ZFYVE9, ZMYND19

Column: 42003_2024_5840_MOESM9_ESM.xlsx-C7_Cancer-Symbol
Genes (261): A2ML1, A4GALT, AACS, ABCC3, ADAM15, ADAMTS1, AJUBA, AKIRIN2, ALDH1B1, ALG8, ALOX15B, AMD1, ANKRD22, ARL2BP, ARL4D, ARSJ, ATF4, ATG9A, ATN1, ATOSB, AVPI1, BARX2, BCL9L, BCORL1, BMP1, BNC1, BOP1, BTG3, C11orf24, CA12, CACNB1, CALHM2, CARD19, CBLC, CCNI, CD44, CDC42EP1, CDC42EP2, CDCP1, CDH13, CDK2, CDV3, CEACAM19, CEBPB, CEBPD, CEBPG, CHST3, CLDND1, CLMB, CMTM3, CPEB2, CRYBG2, CRYZ, CSTA, CTC1, CXCL8, CYB5R2, DCTN6, DDIT4, DMWD, DUSP6, DUSP7, E2F3, ECM1, EDEM1, EDNRA, EFHD2, EFNA3, EFNA4, EIF2S3, ENTREP3, EPHA2, ERRFI1, FANCE, FAXC, FGD1, FGFBP1, FHL2, FKBP1B, FLI1, FMNL2, FOSL1, FST, FUT1, G0S2, GAS1, GJB2, GJB3, GJB5, GJB6, GOLIM4, GPR153, GPR180, GPSM2, H2BC12, H3C10, HARS1, HAS3, HBEGF, HDAC7, HES2, HMGA1, IBTK, IFNGR2, IL1A, IL4R, INF2, INPP5F, INVS, IRF2BP2, IRX1, JMJD6, KCNK6, KCTD12, KCTD15, KIAA0040, KIRREL1, KLF10, KLF7, KLF8, KLF9, KRT14, KRT16, KRT6A, L3MBTL3, LDOC1, LGALSL, LNPK, LPAR5, LPCAT1, LPIN3, LRCH1, LRIG3, LTB4R, LYAR, LYPD3, MALT1, MAT2A, MAZ, MCMBP, MDFI, MEX3A, MFSD2A, MICALL1, MMD, MORC4, MPHOSPH6, MRPL14, MSL1, MYC, MYO10, NABP1, NCCRP1, NDC1, NDE1, NDUFS4, NRARP, NRG1, NUP58, ORAI1, PCBP4, PDLIM7, PER1, PHLDA1, PHLDA3, PITX1, PKP1, PKP2, PLAGL1, PLEKHG2, PLK3, PLXNA2, POLD1, POLR3D, PPFIBP1, PPP1R13L, PPRC1, PSMC4, PTGER4, PTHLH, PTP4A1, PTPN12, PVR, RAB31, RABGEF1, RAD23A, RASA2, RB1, RCC2, RGS19, RHCG, RHOBTB2, RILPL1, RNF145, RNF225, RNF24, RPL23A, RSL1D1, RTKN, RUSC1, S100A10, SACK1H, SAMD10, SBNO2, SDR16C5, SERPINB9, SERTAD2, SERTAD4, SFN, SGTB, SIN3B, SLC16A1, SLC25A43, SLC38A1, SLC6A11, SLITRK6, SMAD9, SNAI2, SOWAHC, SPATS2, SPDEF, SPIN1, SPRED1, SPRED2, SPRR1A, SPRR1B, SPRY2, SPRY4, SRM, SSH1, STK26, SULT2B1, TAB3, TBCK, TBX6, TFG, TGFA, THBD, TICAM1, TLCD3A, TMEM43, TMEM65, TMEM69, TNFRSF1A, TNS4, TP63, TRERF1, TRIM65, TTLL12, TUBB6, U2SURP, VEGFA, VLDLR, WDR74, WNT4, XPOT, ZBTB2, ZBTB8A, ZDHHC18, ZNF71, ZNF750

Column: 42003_2024_5840_MOESM9_ESM.xlsx-C8-Symbol
Genes (221): ABCA12, ACACA, ADA, ADAM8, ADGRF4, AK3, ALDH2, ANK1, ANKRD29, ANO1, ANO4, ARG2, ARHGEF4, ARMCX1, ARMCX2, ARSB, ASCC3, B4GALT1, BAK1, BAX, BCL11B, BMAL2, C11orf91, C18orf54, CA2, CALB1, CCDC8, CDC25B, CDC6, CDCA4, CDKN1A, CHCHD10, CHEK1, CKMT1A, CLCA2, CLDN10, CLMP, COL7A1, CORO1A, CPD, CYRIB, DDIT4L, DNAJB5, DTL, DUSP4, EBP, ECE1, ECT2, EFNB1, EHBP1, EIF4G1, ENO1, EPB41L2, EPHA1, ESRP1, ETV5, FADS1, FADS2, FAH, FAM171A1, FARSB, FASN, FCGRT, FERMT1, FEZ1, FHOD3, FLRT2, FLRT3, FNDC4, FOXN2, FSCN1, FTSJ1, GDAP1L1, GEMIN4, GINS1, GJC1, GMPS, GOT1, GPR68, GSDME, GSTCD, H2AZ1, HADHA, HEPHL1, HIP1, HMGA2, HOMER3, HSD17B1, HSD17B3, HTRA1, HYAL1, HYCC1, IGSF3, IL6R, IPO9, IRAK2, IRAK3, ITGA3, ITGA6, ITPRIPL1, KCNJ15, KHNYN, KLK10, KLK5, KLK7, KLK8, KRT6B, KYNU, LAMA3, LAMC1, LAMC2, LARGE2, LPXN, LY6D, MAP3K20, MAPK6, MARVELD1, MCM6, ME1, MICAL2, MLKL, MLLT11, MMP14, MMP9, MN1, MSMO1, MSN, MST1R, MT2A, MYO1B, NAB1, NAMPT, NCEH1, NCOA4, NEIL3, NFATC4, NFKB1, NIPAL4, NT5E, OGFRL1, OTUB2, P2RY2, P2RY6, PC, PCED1B, PCSK9, PFKFB4, PHKA1, PINX1, PLA2G7, PLAUR, PLIN2, PLRG1, PNLIPRP3, PNPLA3, POPDC1, POPDC3, PORCN, PPARGC1A, PPP4R4, PRKX, PRSS22, PRSS27, QPRT, RAC2, RAP1GDS1, RHOF, RPS6KA3, S100A2, SACK1G, SALL4, SCD, SEC14L2, SEMA3F, SERPINH1, SFXN1, SGCB, SHC1, SHLD2, SKA2, SLC26A6, SLC29A1, SLC2A4, SLC33A1, SLC35B4, SLC35F2, SLC37A2, SLC39A8, SMTN, SOX15, SP6, SPDL1, SPRR2F, SRPK1, ST3GAL6, STAM, TALDO1, TBC1D2, TCIM, TEAD2, TFEB, TICRR, TIGAR, TIGD5, TKT, TMEM156, TMTC3, TNFRSF10B, TPX2, TUBA4A, TXNDC17, TYMS, UNC13D, UPP1, UQCRC1, WNT7A, XG, YWHAG, ZNF503, ZNF618, ZYX
